Paper: PMC11197201
Gene lists read by software from the paper's tables and supplementary files (Rummagene). Names were converted to human gene symbols, whatever the organism studied; row order is not kept.

Column: 12885_2024_12534_MOESM3_ESM.docx-0-primer
Genes (5): GAPDH, MRPS6, MYC, RPL26, RPS27
